Paper: PMC12891305
Source: Rummagene, which extracts columns of genes from supplementary tables. Genes are given as human symbols even where the study used another organism, and not in the table's order.

Column: 18_2026_6092_MOESM2_ESM.xlsx-Supplementary_Table_3-Supplementary_Table_3_Gene_list_used_for_GSEA_and_heatmap
Genes (48): ACAA1, ACAT2, ACOT7, ACSL3, BIRC5, C1orf116, CAMKK2, CCNE1, CDC25A, CDC6, CEBPD, CENPN, DHRS7, DTL, EIF4A3, ELL2, ELOVL5, ENDOD1, FEN1, FKBP5, FZD5, GREB1, IDI1, IQGAP2, KCNN2, KLK2, KLK3, MAFB, MALT1, MCCC2, MCM3, MCM4, MCM5, NCAPD3, NFKB1, NKX3-1, ODC1, ORC5, PMEPA1, POLE2, RFC3, SGK3, SMPD4, SPDEF, SQLE, STK39, TAOK3, UAP1

Column: 18_2026_6092_MOESM2_ESM.xlsx-Supplementary_Table_3-Unnamed_1
Genes (31): ACKR3, AMIGO2, BCL2, C12orf42, CCDC83, COL3A1, COL5A2, DDC, DEFB129, EBF3, ECSCR, FN1, GASK1B, GNB4, HSPA2, IL1B, LRRN1, MATN2, MET, MMP16, OPRK1, PCDH11Y, RFX3, SI, SLC6A4, SNX25, SYNE2, SYTL2, UGT2B15, UGT2B17, ZMAT1

Column: 18_2026_6092_MOESM2_ESM.xlsx-Supplementary_Table_3-Unnamed_2
Genes (263): A2M, ABCA1, ABCA12, ACR, ADAM7, ADAMTSL4, ADCY7, ADGRG6, AKAP13, AKAP14, AKR1C1, AKR1C3, ALDH1A3, ANKRD13A, ANKRD36B, ANP32E, ANTXR1, AP3S1, APC, APCDD1, APPL1, ARHGAP20, ARHGEF10, ARHGEF26, ASZ1, ATP1B1, B3GNT5, BARD1, BCHE, BCL2, BCL6, BEND5, BEST1, BIRC3, BMX, C1QTNF3, C1orf116, CA13, CAB39L, CAMK1D, CAMK2D, CAMK2N1, CAPS2, CBLN2, CCDC80, CCDC85A, CCR7, CDH18, CDH26, CEP68, CERK, CHMP4C, CHRNA3, CILP, CNBD1, CNTN2, COL16A1, COL8A2, CRYGS, CTBP1, CTTNBP2, CYTH3, DAPL1, DENND2C, DGKH, DIO1, DNAJC21, DOCK10, EBF3, EFHB, EFHC2, ELAPOR1, EMCN, ENC1, ENPP5, EPC1, EPS8, FAM13A, FBP1, FN1, FOLH1, FRAS1, FYB2, GABPB2, GARNL3, GASK1A, GBP3, GCG, GGA1, GLI3, GLIPR1L2, GPA33, GPER1, GRB10, GRIK1, GSC2, H4C13, H4C3, HDAC5, HNRNPUL2, HOXA13, HOXA7, HOXC12, HOXC8, HS6ST2, IGF1, IGFALS, IL17RD, IL1B, IL1RAP, IL1RN, IL36G, IRAG1, IRX5, ITGA2, JMJD1C, KANK4, KATNAL2, KCNC1, KITLG, KLK2, KLK3, KRTDAP, LAMC1, LRRC31, LRRC37A3, LRRIQ3, LRRK1, LTN1, LUM, MAN1A1, MANEA, MAP2, MBNL3, MBOAT1, MBOAT2, MCTP1, MECOM, MERTK, MET, MID1, MMP16, MMP26, MOV10L1, MS4A8, MYLK, MYOZ3, MYT1, N4BP2L1, NAV3, NCOA7, NEDD4L, NEK1, NFE2, NIPSNAP3A, NIPSNAP3B, NR3C2, NTN4, NXPE1, OLFML2A, OSR2, OTUD3, P2RY1, PA2G4, PALLD, PARP8, PBX1, PCDH11Y, PCED1B, PDE4D, PDE4DIP, PELI2, PGM2L1, PIK3R1, PIK3R3, PLA2G2A, PLAG1, PLAT, PLD1, PLEKHS1, PLGLB2, PTPRB, PTPRT, QDPR, RALGAPA2, RANBP3L, RASSF4, RASSF5, RASSF8, REEP1, RFX3, RFX7, RGS20, RND3, ROR2, SAE1, SEMA6D, SHC4, SLC12A2, SLC24A4, SLC2A12, SLC30A4, SLC35F3, SLC44A1, SLC45A3, SLC5A3, SLC60A1, SLC6A13, SLC6A4, SLC7A5, SLC9B1, SLITRK3, SLX4IP, SNRK, SORL1, SPEG, SPTLC3, SRCIN1, SSBP2, ST6GALNAC5, ST7, STK32A, STOX1, STXBP5L, STXBP6, STYX, SYNE2, SYT13, SYTL2, TAFA2, TAL2, TEP1, THBD, TLL1, TLN2, TLR1, TLR5, TMEM38B, TMEM45A, TMEM45B, TMPRSS2, TMTC3, TNFRSF19, TP53INP1, TRIB1, TRIM45, TRPS1, TSLP, TSPAN8, TTC3, UGT2B17, UGT8, UNC5B, USP27X, UTS2B, VMP1, ZBTB43, ZC3H11A, ZMAT1, ZNF345, ZNF365, ZNF462, ZYG11A

Column: 18_2026_6092_MOESM2_ESM.xlsx-Supplementary_Table_3-Unnamed_3
Genes (47): ANKH, ANKRD29, ANP32E, APCDD1, C1orf21, CADM2, CAMK1D, CBLL1, CDK6, CNTNAP2, CSRP2, CTBP1, ELL2, ENTREP1, F5, FGFR3, GDF15, IL10RB, KLF12, KLK12, LAMA1, LAT2, LRCH1, MOGAT2, MSMB, NBL1, OLFML2A, OTULINL, PNLIP, PPFIBP1, RASSF8, RUNX1, SDR9C7, SLC16A6, SLC2A4, SLC38A4, SLC9B1, SNAI2, SPDYA, ST6GALNAC1, STXBP6, TGM2, TM4SF18, TMEM204, TMPRSS11E, TTC3, UTS2B

Column: 18_2026_6092_MOESM2_ESM.xlsx-Supplementary_Table_3-Unnamed_4
Genes (26): ANKRD36B, CAMK2D, CBLN2, CILP, COL5A2, CTBP1, DIO1, EPC1, GASK1B, IGFALS, IL36G, JMJD1C, MCTP1, MMP16, MS4A8, N4BP2L1, PIK3R1, PIK3R3, PLEKHS1, PTPRT, RANBP3L, RFX3, SHC4, SLC24A4, SORL1, TSLP

Column: 18_2026_6092_MOESM2_ESM.xlsx-Supplemental_Table_4-Supplementary_Table_4_AR_binding_genes
Genes (21): ABCC4, ACSL3, ADAM7, C1orf116, CENPN, EAF2, ELL2, FKBP5, GNMT, HERC3, KLK2, KLK3, MAF, MED28, MPHOSPH9, NKX3-1, NNMT, PMEPA1, PTGER4, TMPRSS2, ZBTB10
